Paper: PMC11636474
Source: Rummagene, which extracts columns of genes from supplementary tables. Genes are given as human symbols even where the study used another organism, and not in the table's order.

Column: j_nanoph-2023-0797_suppl_001.pdf-0-S6
Genes (6): HTR1E, RPS17, RPS19, RPS21, RPS26, RPS28
